Paper: PMC13762123
Gene lists read by software from the paper's tables and supplementary files (Rummagene). Names were converted to human gene symbols, whatever the organism studied; row order is not kept.

Column: v1.xml-Table_2-Antibody
Genes (6): DDX4, GAPDH, LIN28A, SOX9, SYCP3, TJP1
